Paper: PMC8796391 (part 3 of 5)
Gene lists read by software from the paper's tables and supplementary files (Rummagene). Names were converted to human gene symbols, whatever the organism studied; row order is not kept.

Column: 40478_2021_1306_MOESM6_ESM.xlsx-Table_S3-Unnamed_3
Genes (323): ACAA2, ADAMTSL5, AIF1L, AKAP1, AKAP7, ALDH1A1, ANKRD9, ANP32A, APPL1, ARHGAP11A, ARLN, ARMCX3, ARPP19, ARRDC5, ASCL1, ASIC1, ASIC4, ASPHD1, ATG3, ATP5F1D, ATP5IF1, ATP5ME, ATP5MJ, ATP5PD, ATP6V0E2, BAALC, BAG1, BCL2L2, BMS1, BRINP3, BTBD17, C10orf67, C22orf39, CA10, CA5B, CABP7, CACNG4, CARTPT, CASC3, CCDC25, CCND1, CCNI, CDK11B, CENPB, CFDP1, CHMP3, CLNS1A, COL20A1, COX4I1, COX6A1, CRTAC1, CSDE1, CSPG4, CYTH3, DBI, DCAF11, DCAF7, DCN, DLL3, DSCAM, DYNC1LI2, E2F6, EDF1, EEF1B2, EFEMP2, EIF2AK1, EIF3H, EIF3J, ELOB, EMC9, EMCN, ENHO, EPB41L2, EPHB3, ETFB, ETFRF1, FAM168B, FAM32A, FAU, FBL, FBXW4, FGFBP3, FIP1L1, FKBP3, FMR1, FRZB, FTH1, GAB2, GAS2, GCSH, GGTA1, GIMAP7, GNG11, GPER1, GPR17, GPR85, GUK1, HABP4, HBB, HDDC2, HDGFL3, HIGD1B, HNRNPA1L3, HNRNPH3, HNRNPUL2, HRAS, IFI27, IGIP, ING2, ITM2A, KAT14, KCNIP3, KIF1C, KIF5C, KLHL2, KLHL5, LASP1NB, LEF1, LENG1, LHFPL3, LPAR1, LRP1, LRRCC1, LUZP2, MAP4, MBP, MCM7, MELTF, MFAP1, MICOS10, MIMS2, MISFA, MLST8, MMD2, MOBP, MRFAP1L1, MRPL12, MRPL27, MRPL35, MRPS28, MSRB2, MT3, MTRES1, MYL6B, MZT2A, MZT2B, NDRG2, NDUFA12, NDUFAF2, NDUFAF8, NDUFB8, NDUFB9, NDUFS5, NEIL2, NENF, NET1, NEU4, NFYB, NHERF2, NKAIN4, NOP53, NSA2, NTN1, NUCLEOLIN, NUDT16, OPTN, ORMDL3, OSBPL2, PAIP2B, PAQR6, PDGFRA, PET117, PFDN2, PFDN5, PHLDA1, PIGP, PINK1, PLAAT1, PLEKHB1, PMAIP1, POLR2J, POLR3GL, PPIG, PPP1R1A, PRMT2, PSMC3, PSMC3IP, PSMD4, PSME3IP1, PTN, PXMP2, RAB31, RAC1, RACK1, RAD21, RALA, RCAN1, RERGL, RGN, RGS5, RMDN3, RPL10, RPL11, RPL12, RPL14, RPL18, RPL18A, RPL19, RPL22, RPL23, RPL23A, RPL24, RPL26, RPL27, RPL27A, RPL29, RPL31, RPL32, RPL34, RPL35, RPL35A, RPL36, RPL36AL, RPL37, RPL37A, RPL38, RPL4, RPL5, RPL8, RPLP2, RPS10, RPS11, RPS12, RPS13, RPS14, RPS15, RPS16, RPS18, RPS19, RPS20, RPS21, RPS23, RPS24, RPS27, RPS27A, RPS29, RPS3, RPS4X, RPS5, RPS6, RPS8, RPS9, RRS1, RSRC1, S100A13, S100B, SAP18, SCRN1, SDC3, SEC62, SEC63, SELENOW, SEMA3G, SEMA5A, SET, SETD3, SH3BGRL, SKA2, SLC27A5, SLC4A1AP, SLC6A20, SLU7, SNRNP25, SNRNP27, SNX6, SNX8, SPDL1, STAP2, SYF2, TAF13, TAX1BP1, TCEAL3, TCEAL7, TCEAL8, TEK, TFDP1, TFPT, TIMM10, TIMM13, TIMM8B, TIMMDC1, TMA7, TMEM132C, TMEM160, TMEM65, TNR, TOMM7, TPRKB, TPT1, TRAK2, TSPAN11, TSR2, TULP4, UCHL5, UFC1, UQCR11, UQCRB, USF2, USP12, UXS1, VTI1B, WNT7B, YWHAE, ZCCHC17, ZCRB1, ZFP91, ZMAT2, ZMYND11, ZNF185, ZNF428, ZNF469, ZNF664, ZSWIM7

Column: 40478_2021_1306_MOESM6_ESM.xlsx-Table_S3-Unnamed_4
Genes (989): AAAS, ABCA6, ABCA8, ABCB6, ABCC10, ABCE1, ABCF2, ABCG1, ABL2, ACAP3, ACBD6, ACER2, ACSS2, ACTN2, ACVR1C, ADA, ADAM12, ADAM19, ADAP1, ADD1, ADNP, ADPGK, AFTPH, AGAP6, AGBL5, AGO2, AGO3, AHR, AKAP10, ALDH8A1, ALG1, ALG12, ALG13, ALG14, ALKBH4, AMPD3, ANKHD1, ANKLE1, ANKLE2, ANKRD13B, ANKRD18A, ANKRD23, ANKRD49, ANKRD7, ANLN, AOX1, AP1G2, AP4E1, APBA2, AREL1, ARFGAP1, ARFGAP3, ARFGEF3, ARHGAP1, ARHGEF7, ARID1B, ARID2, ARID3B, ARID5B, ARMC12, ARMC6, ASB7, ASF1B, ASIC3, ASXL1, ATG13, ATG4D, ATM, ATOSB, ATP11A, ATP11B, ATP13A1, ATP5MGL, ATP6V1C2, ATXN7L2, BAIAP2L2, BBIP1, BBX, BCAT2, BCO2, BEST1, BFAR, BICD2, BICRA, BIRC5, BIVM, BLID, BLTP2, BOLA1, BRAT1, BRICD5, BST1, BTLA, BUD23, C10orf90, C14orf93, C19orf73, C1QTNF6, C1orf167, C1orf74, C2orf68, C8orf58, CAD, CADM1, CAPN10, CAPN7, CAPN9, CASKIN2, CATSPERE, CBFA2T2, CBLB, CBX8, CC2D1A, CCDC180, CCDC61, CCNB1IP1, CCNH, CCNL2, CCNT2, CCSAP, CD22, CD226, CD47, CD72, CDC14B, CDC42SE1, CDCA2, CDH19, CDH26, CDH3, CDIN1, CDK11A, CDK19, CDRT4, CDT1, CEBPZOS, CENPQ, CEP170, CEP43, CEP44, CEP85, CEP97, CERCAM, CES4A, CHEK2, CHN2, CHST12, CIAO1, CILK1, CLASP2, CLCA4, CLCC1, CLK4, CLMN, CLN6, CLNK, CLTCL1, CMTR2, CNKSR1, CNKSR3, CNNM3, CNOT2, CNTF, COG3, COG8, COL7A1, COLGALT2, COLQ, COMMD4, COPA, COPG1, COQ8B, CPOX, CPS1, CPT1B, CRADD, CRBN, CREB3L2, CREB5, CRIP3, CRK, CROCC, CRTC3, CRYGB, CRYGS, CSKMT, CSMD2, CSNK1E, CSNK2A1, CTDSPL2, CUZD1, CWF19L1, CYB5B, CYLD, CYP7B1, DACT3, DAPK2, DAZAP1, DBF4, DBNDD2, DCP1B, DDX17, DDX47, DDX49, DELE1, DENND6A, DEPDC4, DGKD, DHX33, DHX34, DICER1, DIP2B, DIP2C, DMAC2, DMGDH, DMWD, DNAAF10, DND1, DNLZ, DOCK10, DOCK4, DOCK5, DOCK9, DONSON, DPH1, DPP9, DRG2, DSCAML1, DSEL, DTWD1, DTX4, DUOXA1, DUS1L, DUSP16, DYSF, ECPAS, EDA2R, EDC3, EDRF1, EIF3B, ELMO1, ELP2, EMSY, ENDOV, EPC1, EPG5, EPM2AIP1, ERAS, ERBB3, ERI2, ESCO2, ESR2, ETFDH, EXOC4, EXOC8, EXOSC1, FAAP100, FAHD1, FAM120B, FAM133B, FAM217B, FAM222B, FAM241A, FAM53C, FAM76B, FANCC, FBH1, FBRSL1, FBXL8, FBXW12, FCHO1, FCHSD1, FCRLA, FGFR1OP2, FGFR2, FHIT, FLCN, FLVCR1, FLYWCH1, FNIP1, FOXD2, FOXO3, FOXO6, FOXP4, FPGT, FUS, GAB1, GALNT7, GALT, GAPVD1, GARNL3, GART, GATAD1, GATAD2B, GATB, GCDH, GDNF, GEMIN7, GFM2, GGA1, GIGYF1, GINS4, GIPR, GIT2, GJB2, GLG1, GLIS1, GMEB1, GNB3, GNG8, GOSR1, GP6, GPBP1, GPC3, GPHN, GPR137C, GPR42, GRB2, GRK6, GSTO2, GTF2A2, GTF2H2, GTF2IRD1, GTF2IRD2, GTF2IRD2B, GTF3C3, H2BC15, H2BC18, H3-3A, HACE1, HACL1, HAT1, HAUS2, HAUS5, HBS1L, HDAC1, HDX, HEATR1, HEATR3, HEMK2, HERC3, HERC4, HES2, HEXD, HIBCH, HID1, HINFP, HOXD3, HPS1, HSD17B1, HSF4, HUS1, ICE2, ICOSLG, IDUA, IFT172, IGFL2, IGSF11, IKBKB, IL1RAPL1, ILKAP, INO80D, INPP5B, INSR, INSYN1, INTS2, INTS6, INTS7, IQGAP1, IRAK2, IREB2, IRS4, ISG20L2, ITFG2, ITGA11, ITGB1BP2, IZUMO4, JADE2, JARID2, JRK, KANK4, KANSL3, KATNBL1, KAZN, KBTBD3, KCNE1, KCNJ2, KCTD13, KCTD18, KCTD4, KDM2B, KDM4B, KDM4C, KDM5C, KDM6A, KHDC4, KIAA0319L, KIAA1958, KIDINS220, KIRREL3, KLF3, KLF7, KLHL24, KLHL3, KMT5C, KRABD3, KRIT1, KRT19, KRTCAP2, LATS1, LAYN, LCNL1, LCOR, LEAP2, LENG8, LIAS, LIFR, LLGL2, LMBR1L, LNPEP, LPCAT4, LRCH3, LRIG2, LRIG3, LRP2, LRRC1, LRRC28, LRRC63, LRRTM2, LSM8, LTO1, LVRN, LYSMD4, LYST, MAB21L3, MAML1, MAN2A1, MAP3K11, MAP4K5, MAP7D1, MAPK14, MARK2, MAST3, MBOAT2, MBTPS1, MC1R, MCM8, MCMBP, MDM2, MDM4, MECP2, MED16, MED17, MED28, MED6, MEGF10, MEGF9, MEIS1, MEMO1, METTL4, MEX3D, MFSD11, MGRN1, MIDEAS, MIEF2, MIIP, MINDY1, MINPP1, MIS18A, MITF, MKLN1, MLH3, MLX, MLXIP, MLYCD, MON2, MRPS11, MRRF, MRS2, MSH6, MST1, MTCP1, MTERF1, MTG1, MTHFR, MTMR14, MTRR, MYO15B, MYOT, MZF1, N4BP1, N4BP2L1, NCKAP5L, NCOA3, NCOA6, NDOR1, NDUFV2, NEU3, NF1, NFASC, NFATC3, NFIC, NFKB1, NHLH2, NIBAN3, NID2, NKAIN1, NLK, NME8, NOC2L, NOL4L, NOL9, NOSIP, NPAP1, NPAT, NPY2R, NR3C1, NRF1, NSUN4, NT5C2, NTHL1, NUBP2, NUP205, NUP54, NUP58, NXPE3, OTUD7A, P3H1, PAK2, PAK4, PALM2AKAP2, PAM16, PARP6, PATE2, PCDH10, PCDH17, PCDH9, PCDHA1, PCDHA13, PCDHA6, PCDHGA3, PCID2, PCLAF, PCNX3, PCSK6, PDE12, PDE4B, PDE8A, PDPK1, PEX1, PFKFB4, PGAP2, PGLS, PHAF1, PHF12, PHLDB1, PHLPP1, PHTF2, PI16, PI4K2B, PIAS2, PICK1, PIGM, PIGN, PIP4P1, PIWIL2, PLA2G4C, PLAAT2, PLD1, PLD6, PLEKHA1, PLPP2, PLXNB1, PNPLA6, PNPT1, POGLUT1, POGLUT2, POGZ, POLD4, POLG, POLG2, POLR2J3, POLR3C, POLR3E, POU2F1, POU5F2, POU6F1, PPA1, PPARD, PPIL2, PPP1R10, PPP1R2B, PPP1R37, PPP1R3E, PPP4R3A, PPRC1, PRDM15, PRKAB2, PRKACB, PRPF39, PRPF8, PRR3, PRUNE2, PSMD9, PSME4, PSRC1, PSTK, PTAR1, PTCD3, PTCH1, PTPN23, PTPRE, PTPRK, PWP2, PWWP2A, PXMP4, PYROXD2, QRSL1, RAB40B, RAB5B, RAB6C, RABEP2, RABL2A, RAD23A, RALGAPA1, RAPGEF3, RASA2, RASGEF1B, RBBP5, RBFA, RBL2, RBM11, RBM12, RBM12B, RBM14, RBM15, RBM4, RBM48, RBM5, RC3H1, RC3H2, RDH16, REXO1, RFESD, RFX1, RGPD8, RGS11, RHOT1, RICTOR, RIF1, RINT1, RIOK3, RMND5B, RNF217, RNF38, RPE, RPP21, RPS6KB1, RPS6KL1, RSPH10B, RSPRY1, RTL10, RYBP, S100PBP, SAMD12, SAP30BP, SAXO4, SBF1, SCAF4, SCAMP4, SCFD1, SCHIP1, SCLY, SCYL3, SEC22C, SEC24A, SEC31A, SEC31B, SECISBP2, SEMA4G, SERPINB6, SF3B1, SFT2D2, SFT2D3, SFXN1, SFXN2, SGF29, SGK1, SGK3, SH2D1A, SH3RF1, SH3TC2, SHARPIN, SHC4, SHPK, SHROOM1, SHROOM4, SIK3, SIN3B, SIRT1, SIRT6, SIRT7, SLC10A7, SLC16A7, SLC19A2, SLC22A1, SLC22A3, SLC22A5, SLC25A28, SLC25A32, SLC25A45, SLC26A6, SLC27A1, SLC27A4, SLC30A4, SLC30A5, SLC31A2, SLC35D1, SLC35E4, SLC35F5, SLC36A1, SLC38A7, SLC38A9, SLC44A1, SLC4A9, SLC68A1, SLC6A8, SLC7A6OS, SLCO3A1, SMARCAL1, SMC4, SMG9, SNIP1, SNRNP40, SNRNP70, SNX30, SNX9, SOX12, SP1, SP4, SPATA13, SPATA6, SPG7, SPHK2, SPPL3, SPTLC1, SREBF1, SRSF5, SS18, ST18, STARD13, STARD9, STIL, STK3, STOX2, STX6, STYX, SUGP2, SUPT7L, SWSAP1, SYMPK, SYN3, SYNE4, TAF8, TAMM41, TANC1, TARBP2, TARS3, TAS2R19, TAS2R30, TAS2R31, TAS2R43, TAS2R46, TBC1D13, TBC1D17, TBC1D8B, TBCK, TBP, TCF12, TCP11L2, TDRD6, TECPR1, TET3, TEX14, TFAP2E, TFB2M, TFEB, TGM1, THAP1, THAP6, THAP9, TIAL1, TIGD2, TIMM29, TLCD5, TM9SF1, TMBIM4, TMC7, TMED7, TMEM161A, TMEM165, TMEM168, TMEM181, TMEM192, TMEM217, TMEM222, TMEM260, TMEM44, TMEM63A, TMEM68, TNKS, TNPO2, TOMM40, TOP3A, TOR1AIP2, TOX3, TPP2, TPPP, TRA2A, TRAF6, TRAPPC2, TRIM16, TRIM24, TRIM74, TRMT2A, TRPM7, TRPV3, TSLIG3A, TSPAN14, TSPAN5, TTC7A, TTC9C, TTLL7, TUBB4A, TUBD1, TUBE1, TUG1, TYRO3, UAP1L1, UBA6, UBAP1L, UBE2V1, UBE2Z, UBE3B, UBN2, UBR3, UCN, UCP3, ULBP2, UNKL, URB1, USP31, USP40, USP44, USP5, VEGFD, VLDLR, VMAC, VPS35L, VPS37B, VRK3, WASHC4, WDFY2, WDPCP, WDR20, WDR41, WDR59, WDR74, WDR97, WDTC1, WFIKKN1, WHRN, WNT4, WSB1, XPO7, XRCC2, XRCC3, XRRA1, YBEY, YIPF5, YJU2B, YPEL2, ZBED4, ZBED5, ZBED8, ZBTB25, ZBTB26, ZBTB34, ZBTB37, ZBTB38, ZBTB40, ZBTB7A, ZBTB7B, ZBTB9, ZC3H10, ZC3H3, ZCCHC2, ZCCHC8, ZFP14, ZFP28, ZFP41, ZFP69, ZFPM1, ZIM2, ZKSCAN3, ZKSCAN8, ZMIZ1, ZMYM1, ZMYM2, ZMYM6, ZNF10, ZNF112, ZNF135, ZNF138, ZNF160, ZNF18, ZNF180, ZNF182, ZNF207, ZNF211, ZNF213, ZNF230, ZNF234, ZNF254, ZNF256, ZNF263, ZNF266, ZNF274, ZNF281, ZNF285, ZNF30, ZNF302, ZNF333, ZNF337, ZNF341, ZNF343, ZNF347, ZNF354C, ZNF385C, ZNF395, ZNF398, ZNF404, ZNF410, ZNF439, ZNF451, ZNF460, ZNF493, ZNF506, ZNF507, ZNF511, ZNF512, ZNF518A, ZNF526, ZNF546, ZNF551, ZNF559, ZNF565, ZNF566, ZNF571, ZNF600, ZNF606, ZNF607, ZNF610, ZNF613, ZNF619, ZNF675, ZNF677, ZNF684, ZNF688, ZNF692, ZNF7, ZNF707, ZNF71, ZNF718, ZNF75A, ZNF77, ZNF780B, ZNF783, ZNF789, ZNF84, ZNF841, ZNF875, ZNF891, ZNF90, ZNF93, ZSCAN21, ZSWIM6, ZSWIM8, ZXDC

Column: 40478_2021_1306_MOESM6_ESM.xlsx-Table_S3-Unnamed_5
Genes (482): AARS1, ABCB7, ABHD10, ABHD12, ACTL6A, ACTR1A, ADAR, ADCK5, ADM5, AGTRAP, AIRE, AK2, AK7, AKAP3, AKT2, ALG3, ALKBH1, ANKRD27, ANO8, AP1M1, AP2S1, AP5Z1, APBA3, APTX, ARL6IP5, ARPC4, ARPC5, ASPM, ASS1, ASTN2, ATG101, ATG2A, ATG4A, ATG4B, ATP6V0B, ATP6V0D1, AUP1, AVPI1, BAG6, BLMH, C11orf21, C14orf119, C1QTNF12, C20orf203, C2CD4C, C2orf69, C6orf52, C8orf76, C8orf88, C9orf50, CA3, CABYR, CACTIN, CACUL1, CALML4, CALR, CANT1, CARD19, CCDC124, CCDC134, CCDC86, CCNK, CCT5, CD209, CD247, CD36, CDC34, CDC6, CDH23, CDK16, CDK2AP2, CDK4, CERS5, CES3, CETN3, CFL1, CFP, CHTF8, CMTM2, CMTR1, CNBP, CNOT1, CNOT11, COASY, COPS6, COQ8A, CORIN, CPSF4, CR1, CRHR1, CRIP2, CRYBB1, CSNK1G2, CTBP1, CTDNEP1, CTSD, CTSK, CYP39A1, DAPK3, DCHS1, DCTN5, DDR1, DEDD, DENND1A, DERL2, DERL3, DES, DGAT1, DGUOK, DHH, DHRS1, DPAGT1, DRG1, DTL, DTX2, DUSP23, DUSP9, DVL2, DYRK2, E2F7, EFCAB12, EIF2S3, EIF6, ELP1, ELP3, EMC3, EMG1, EML3, EMP3, ERF, ERN1, ERO1B, ESM1, ESYT1, EXOSC6, FADD, FAM174C, FAM20C, FASTKD4, FBXW5, FCGR2B, FGF11, FICD, FIZ1, FKBP1C, FLT4, FTSJ1, FUT4, FXR2, FZD2, GALNT8, GBA2, GBGT1, GCC1, GDPGP1, GEMIN4, GGA3, GID8, GIPC2, GIPC3, GJC3, GLRX, GNPDA1, GNS, GOT2, GRPEL1, GRWD1, GSK3A, GSR, GTPBP3, GTSE1, GUCA1B, H2AC11, H2BC12, H4C16, HACD2, HAX1, HDAC3, HEPH, HM13, HNRNPH1, HSF2, HSPA5, HSPBP1, HTATIP2, IFITM1, IL10RB, ILF3, ITGAV, JMJD8, JRKL, KCNK10, KDELR1, KDELR2, KEAP1, KIF25, KRTAP5-7, KRTCAP3, LCMT1, LDLRAD3, LILRB5, LMAN2L, LMF2, LRIF1, LRRC3, LXN, LYG1, M1AP, MAEA, MAF1, MAP3K3, MAPK8IP3, MAPT, MAT2A, MCM5, MED12, MED18, MED24, MED25, MED27, MEN1, MEPCE, METTL1, METTL23, MFSD12, MGAT5, MIEF1, MIGA2, MLH1, MMAA, MRNIP, MROH6, MRPL43, MRPS18B, MSL2, MUL1, MVP, MXD3, NBEAL2, NCAPH2, NDUFS2, NEDD1, NEIL1, NELFA, NKIRAS2, NLRP12, NLRX1, NOB1, NOL6, NPEPPS, NPR1, NPRL2, NR2F6, NRM, NSDHL, NSUN5, NT5DC2, NTRK1, NXF1, NXPE2, NYNRIN, OASL, OSER1, OSGIN1, OSTC, OTUD5, P4HB, PADI1, PGRMC2, PHF13, PHKG1, PHKG2, PIGU, PKN3, PKP2, PLAGL2, PLEKHA3, PLPP4, PMPCA, PNPLA2, POLDIP3, POLR1F, PPAN, PPHLN1, PPID, PPP1R35, PPP2CA, PPP2R5A, PREB, PRMT5, PRSS50, PSMA4, PSMG2, PSMG3, PSORS1C1, PTPN1, PUSL1, PXN, PYGO2, QDPR, RAB39B, RAB40C, RAB5A, RAB7A, RABL2B, RAE1, RALY, RANGAP1, RASSF1, RASSF4, RBKS, RELA, REM2, RETREG2, RHBDD1, RHBDF1, RNF10, RNF139, RNF145, RNF167, RNPEPL1, RPN1, RRAGC, RSAD1, RTL8A, RTRAF, RUVBL2, RXRB, SAAL1, SAT2, SCAMP2, SCAND1, SCAND3, SDR39U1, SEC16A, SEC61A1, SEMA6C, SERPINB1, SFRP5, SH2D2A, SH3BP5L, SIL1, SLC15A4, SLC25A11, SLC26A2, SLC27A6, SLC2A8, SLC35A4, SLC36A4, SLC39A1, SLC39A3, SLC45A1, SLC45A2, SLC52A3, SLC61A1, SLC66A2, SLC67A1, SLC75A1, SLC9A9, SMARCD2, SMCO4, SMIM29, SND1, SNX11, SOWAHC, SPAAR, SPATA20, SPATC1L, SQSTM1, SRF, ST8SIA5, STAT5A, STIMATE, STIP1, STK11IP, STX10, SYS1, TAF1C, TAF5, TANGO2, TATDN2, TBC1D10C, TBC1D25, TBL2, TBL3, TBX19, TBXA2R, TEPSIN, TFCP2L1, THAP4, THG1L, THOP1, TIGAR, TMC2, TMED10, TMED2, TMEM11, TMEM116, TMEM120A, TMEM126B, TMEM127, TMEM143, TMEM201, TMEM267, TMEM41A, TMPRSS5, TNPO1, TOM1, TOR1B, TOR2A, TP53INP1, TPD52L2, TPP1, TRADD, TRAF2, TRAF7, TRAPPC3, TRIAP1, TRIM11, TRIM13, TRIM35, TRIM68, TRO, TRPV2, TSEN34, TSKU, TSSC4, TTLL9, TUBB, TYW2, UBQLN2, UBTD1, UPF1, VIPAS39, VPS16, VPS37C, VPS51, VSIG8, WASF2, WDCP, WDR33, WDR54, WDR62, WEE1, WFDC2, WFIKKN2, WIPI2, WRAP53, XPNPEP1, YAE1, YIF1B, YIPF2, YJU2, YTHDF3, YY1, ZAP70, ZBTB12, ZFP2, ZFTRAF1, ZFYVE27, ZGLP1, ZKSCAN5, ZMAT5, ZMIZ2, ZMYND19, ZNF324, ZNF335, ZNF34, ZNF346, ZNF366, ZNF416, ZNF444, ZNF584, ZNF668, ZNF669, ZNF764, ZNF792, ZNF813, ZNF862, ZNHIT2, ZSWIM1, ZSWIM3

Column: 40478_2021_1306_MOESM6_ESM.xlsx-Table_S3-Unnamed_6
Genes (154): AIMP1, AMY2B, ANGEL2, APIP, ARHGEF37, ATAD5, ATG14, AUH, CCDC112, CCDC12, CCDC15, CCNE2, CENPU, CES2, CFTR, CIRBP, CLPX, COQ7, DCAF16, DENND5A, DEPDC7, DHFR2, DHX29, DHX38, DIS3L, DNAAF9, DTWD2, DUS4L, EGLN3, EML1, EPB41L3, EPN2, EXOC1, EXOC6B, FADS1, FAM13C, FAM76A, FANCM, FBN1, FKBP15, FKTN, FMNL2, FN3K, FNBP1, GLDN, GPALPP1, H6PD, HIP1, HLCS, HMGCL, HMGXB4, HNRNPDL, HSD17B4, IBTK, JADE3, KLHL4, LMF1, LRBA, MCEE, MESD, MICALL1, MIGA1, MKRN3, MMS22L, MPP2, MSH2, MTF2, MTREX, NEMP2, NFYA, NRDE2, NT5DC1, NTM, OARD1, ODR4, OPALIN, ORC2, PARP4, PBLD, PDE11A, PER3, PKD1L2, PPP1R36, PPWD1, PRKDC, PRTFDC1, RABGEF1, RASGRP3, RBM3, RCAN3, RCOR3, RDX, REST, RFC1, RFXAP, RNF34, RRBP1, RTTN, RUFY2, SASS6, SBDS, SCART1, SEC14L5, SEC23IP, SECISBP2L, SENP7, SH3D19, SKIC3, SLC25A13, SLC35A3, SLC4A5, SLC4A8, SLC6A1, SLC9B1, SMARCD1, SMARCE1, SNW1, SNX19, SPPL2B, STXBP3, SUMF2, TBC1D19, TCTA, TM7SF2, TRIM2, TRIM66, TRMT10A, TRMT13, TRPC1, TRPV6, TSGA10, TTLL3, TTLL5, TTYH1, U2SURP, UACA, UGGT2, USP14, USP16, USP32, UTP20, UTP23, WDR11, XPC, ZFYVE16, ZKSCAN1, ZNF3, ZNF608, ZNF629, ZNF649, ZNF660, ZNF721, ZRANB2, ZSCAN30

Column: 40478_2021_1306_MOESM6_ESM.xlsx-Table_S3-Unnamed_7
Genes (278): ABCA3, ACO2, ACP2, ADAMTS12, AKR7A2, ALDH2, ALDH4A1, ALDOA, ALKBH7, AMN1, ANKMY2, ANKRD35, AP3S1, APLP2, ARF3, ARHGEF17, ARL1, ARPC5L, ASRGL1, ATP5F1A, ATP5F1C, ATP5F1E, ATP5MC1, ATP5MG, ATP5MK, ATP5PF, ATP5PO, ATXN10, B3GNT7, B4GALT2, BAD, BDH2, BEX3, BEX4, BLOC1S1, BLOC1S2, BORCS7, C12orf57, C3orf18, C8G, C9orf78, CAPN1, CBX1, CBY1, CD34, CDC37, CHCHD1, CHCHD10, CHCHD7, CHMP4B, CHP1, CHPF, CKB, CMPK1, COA1, COMMD6, COPS9, COX14, COX16, COX17, COX5A, COX5B, COX6B1, COX6C, COX7A2, COX7B, COX7C, COXFA4, CTNNBIP1, CUEDC2, DCTD, DDA1, DGCR6, DGCR6L, DKK3, DSTN, DTNBP1, DUSP6, DYNLL1, EEF2, EIF3K, EIF3L, ENO1, ENOPH1, ENY2, ERH, ERP29, ESD, FAH, FAM120AOS, FAM162A, FAM216A, FAM50B, FAM89A, FIBP, GABARAPL2, GBF1, GHITM, GLOD4, GPD1, GTF2F2, H4C3, HACD3, HADHB, HAGH, HES6, HHIPL1, HIGD1A, HINT1, HMGB1, HNRNPA1, HSBP1, IGFBP7, IL17RE, IL3RA, IMMP1L, ITM2C, KIF9, LAGE3, LGALS1, LIN7B, LRMDA, LRPAP1, LSM3, LSM7, LSR, LTB, MAGED1, MAGED2, MAPRE1, MCM6, MCTS1, MEA1, MED9, MGST3, MICOS13, MMP24OS, MORN2, MPC2, MRFAP1, MRGPRF, MRPL18, MRPL20, MRPL41, MRPL51, MRPS17, MRPS18C, MRPS33, MT1E, MYL6, NDRG3, NDUFA1, NDUFA11, NDUFA2, NDUFA6, NDUFA8, NDUFAB1, NDUFB1, NDUFB10, NDUFB11, NDUFB2, NDUFB5, NDUFB6, NDUFC1, NDUFC2, NDUFS3, NDUFS4, NEDD8, NME4, NOG, NSMCE1, NUDT2, ODC1, PAFAH1B2, PARK7, PBDC1, PDLIM2, PEBP1, PET100, PFDN4, PFKM, PFN2, PGM1, PIN4, PJA1, PLEKHB2, PMVK, PODXL, POLE4, POLR2K, POLR3K, POMP, PRKAR1A, PRPS1, PSEN2, PSMC5, PTRHD1, PYURF, RAB11A, RAB4A, RAD51C, RBMS3, RGP1, RILP, ROM1, ROMO1, RP9, RPL10A, RPL13, RPL13A, RPL15, RPL30, RPL7A, RPS15A, RPS19BP1, RPS2, RPS7, RRP36, RTF1, RTL5, RTN1, RWDD1, SCRG1, SEM1, SERF2, SETD7, SIRAL1, SKP1, SLC25A6, SLC27A3, SLC30A9, SLIRP, SMDT1, SMIM20, SNF8, SNN, SNRPD2, SNRPE, SNU13, SNX7, SOD1, SOX17, SPACA9, STAMBP, STK32C, TBCE, TCAIM, TEX2, TEX22, THAP7, THOC7, TMEM14A, TMEM14B, TMEM167A, TMEM219, TMEM230, TMOD1, TMSB4X, TNFSF12, TOMM22, TPI1, TRAP1, TRIB3, TSLIG2, TSPAN4, TUBA1B, TUBG2, TXN2, TXNL4A, TZMP1, UBAC1, UBL5, UBXN6, UQCR10, UQCRQ, VDAC1, VEGFB, ZNF706

Column: 40478_2021_1306_MOESM6_ESM.xlsx-Table_S3-Unnamed_8
Genes (797): A2M, ABCA1, ABCC4, ABHD15, ABI3, ACADVL, ACAP1, ACCS, ACSM5, ACTR2, ACY3, ADA2, ADAM28, ADAM9, ADAP2, ADCY7, ADPRH, ADRB2, AEBP1, AGPAT2, AIF1, AIM2, AKAP13, AKR1B1, ALAS1, ALDH3B1, ALOX5, ALOX5AP, ALPK1, ANO6, AOAH, AP1B1, AP1S2, APBB1IP, APOBEC3C, APOBEC3F, APOBR, APOC1, APOE, APOL3, ARAF, ARHGAP15, ARHGAP18, ARHGAP24, ARHGAP25, ARHGAP27, ARHGAP30, ARHGAP4, ARHGAP45, ARHGAP9, ARHGDIB, ARHGEF19, ARHGEF40, ARID3A, ARL11, ARL5A, ARPC1B, ARPC2, ARRB2, ASCL2, ATF4, ATP11C, ATP13A3, ATP8B4, AURKB, AXL, B3GNT5, B4GALT1, BANF1, BARX2, BATF, BATF3, BCL2L12, BHLHE41, BIN2, BLNK, BMF, BMP2K, BNC2, BOC, BRCA2, BST2, BTG1, BTK, BTN2A2, BTN3A2, C12orf75, C16orf54, C19orf38, C1QA, C1QB, C1QC, C2, C3, C3AR1, C4B, C5AR2, CABP4, CAP1, CAPG, CARD11, CARD16, CARD6, CARD9, CARS1, CASP1, CASP10, CASP8, CCDC69, CCDC71, CCDC88B, CCR1, CCR5, CCRL2, CD14, CD151, CD180, CD19, CD27, CD276, CD300A, CD300C, CD300LF, CD302, CD33, CD37, CD4, CD40, CD53, CD58, CD68, CD69, CD74, CD84, CD86, CD99, CDV3, CEACAM21, CFAP161, CFAP90, CFD, CGAS, CH25H, CHIT1, CHKB, CHPF2, CHST11, CHST15, CIB1, CIDEB, CIITA, CIMAP1B, CLCF1, CLDN7, CLEC5A, CLEC7A, CLEC9A, CLIC1, CMKLR1, CMTM3, CMTM6, CMTM7, CNPY3, COL15A1, COL1A1, COL27A1, COL6A3, COL8A2, COMMD10, COQ2, CORO1B, CPA6, CPED1, CPVL, CRB2, CREBL2, CSF1R, CSF2RA, CSF2RB, CSF3R, CTSA, CTSB, CTSC, CTSS, CTSZ, CX3CR1, CXCL16, CXCR4, CYBA, CYBB, CYP2S1, CYTH4, CYTIP, CYTL1, DAB2, DAPP1, DDAH2, DDB2, DDX60L, DEF6, DENND1C, DENND3, DHRS13, DHRS3, DHRS7, DHRS9, DHRSX, DIAPH2, DLEU7, DNTTIP1, DOCK11, DOCK2, DOCK8, DOK1, DOK3, DPEP2, DR1, DRAM1, DSC2, DTX3L, EBI3, ECI1, EFNB1, EHBP1L1, EIF2S2, EIF3I, ELF4, ELK3, EMILIN1, EML4, ENPP1, ENTPD1, EPB41, EPCIP, EPSTI1, ERAP2, ESR1, ESRRB, ETV5, ETV6, EVA1B, EVI2B, FABP5, FAM110A, FAM149A, FAM78A, FBP1, FCER1G, FCGR2C, FCGR3A, FCGRT, FERMT3, FFAR4, FGD2, FGD3, FGF2, FGF20, FGL2, FHL3, FHOD1, FKBP7, FLI1, FMNL1, FMNL3, FNDC3B, FOLR2, FOS, FPR1, FPR3, FSTL1, FTL, FXYD5, FYB1, GAB3, GAL3ST4, GALNT1, GALNT10, GALNT15, GAPDH, GAPT, GBE1, GBP5, GCLM, GFPT2, GGA2, GIMAP1, GIMAP2, GIMAP4, GIMAP8, GLB1, GLIPR1, GLIS3, GMFG, GMIP, GNB4, GNGT2, GNLY, GPAT3, GPN1, GPNMB, GPR132, GPR160, GPR183, GPR34, GPR65, GPRIN3, GPX1, GRN, GSAP, GSDMD, GSDME, GSTM4, GSTP1, GTF3A, GYG1, GYPC, H1-3, H3C4, HACD4, HAVCR2, HCK, HCLS1, HCST, HHEX, HIPK3, HK2, HLX, HMOX1, HNRNPAB, HOXB7, HPGDS, HPS3, HPSE, HS1BP3, HSCB, HSPB2, IFI16, IFI30, IFNGR2, IGSF10, IGSF6, IKBIP, IKZF1, IL10, IL10RA, IL12RB1, IL13RA1, IL16, IL17RA, IL18, IL1B, IL1RN, IL2RG, IL6R, IMPDH1, INHBB, INPP5D, INPPL1, IQGAP2, IRAG2, IRAK1, IRAK3, IRAK4, IRF4, IRF5, IRF8, ISOC2, ITGAL, ITGAM, ITGAX, ITGB2, ITPR2, ITPRIPL2, JAK2, JCHAIN, JUN, KCNE3, KCNJ5, KCNK6, KCNMB1, KCNN4, KCNQ1, KCTD12, KLHL6, KYNU, LAIR1, LAPTM5, LAT2, LCP1, LCP2, LGALS3, LGALS9, LHFPL2, LILRA1, LILRA2, LILRA4, LILRB1, LILRB2, LILRB4, LIMD2, LIMS1, LMNTD2, LOX, LOXL3, LPAR2, LPAR5, LPAR6, LPCAT2, LPXN, LRCH1, LRR1, LRRFIP1, LRRK1, LSP1, LST1, LTBP4, LTBR, LTF, LY75, LY86, LY96, LYL1, LYN, LYZ, MACROH2A1, MAF, MAFB, MAML3, MAN1A1, MAOB, MAP3K1, MAP3K8, MAPKAPK3, MARCO, MCUB, MEF2A, MFGE8, MFNG, MFSD1, MGAT1, MGAT4A, MICAL1, MILR1, MIOS, MIS18BP1, MKI67, MKNK1, MLXIPL, MMP14, MMP2, MNDA, MOB1A, MPEG1, MR1, MS4A14, MS4A6A, MS4A7, MSR1, MTHFD1L, MX2, MYD88, MYL12A, MYO1F, MYO7A, MYOF, NCF2, NCF4, NCK2, NCKAP1L, NFAM1, NFATC2, NIBAN1, NIBAN2, NIPA2, NLRC4, NLRP3, NLRP4, NMI, NRIP1, NRP1, NRP2, NRROS, NTMT1, NUDT4, NUMB, NUPR1, OAS1, OAS2, ODAD3, OLFML3, OLR1, OSBPL3, OSCAR, OSM, OTULINL, OXER1, P2RX4, P2RY12, P2RY13, P2RY2, P2RY6, P2RY8, P3H2, PABPC4, PAG1, PALD1, PALM3, PARP10, PARP14, PARP15, PARVG, PCED1B, PCK2, PCOLCE, PDCD1LG2, PDCD2, PDLIM4, PDPN, PGM2, PHF11, PHF23, PIK3AP1, PIK3CD, PIK3CG, PIK3R5, PILRA, PIRT, PLA2G15, PLA2G7, PLAU, PLB1, PLBD1, PLCB2, PLD4, PLEK, PLEKHA2, PLEKHA4, PLEKHO1, PLEKHO2, PLK3, PLOD2, PLP2, PLPP5, PLVAP, PLXDC2, POU2F2, PPM1M, PPP1CA, PPP1R18, PPP1R3G, PRAM1, PRDM1, PRKCD, PRKD2, PRKD3, PROS1, PRRG4, PRXL2C, PSMA7, PSMB8, PSMB9, PSME1, PSME2, PTAFR, PTBP3, PTER, PTGS1, PTPN18, PTPN6, PTPN7, PTPRC, PTX3, PYCARD, RAB11FIP1, RAB13, RAB29, RAB32, RAB3IL1, RAB8A, RAPGEF1, RASAL3, RASGEF1C, RASGRP4, RBM46, RBM47, RCSD1, REEP4, REL, RELB, RFC2, RFXANK, RGL2, RGS1, RGS10, RGS18, RGS19, RHBDF2, RHOH, RHOQ, RILPL2, RIN3, RIPK3, RNF135, RNF19B, RPL36A, RPN2, RPS6KA1, RPS6KA3, RPS6KA4, RRAS, RREB1, RUNX2, RUNX3, S100A11, S100A4, S100Z, SAMD9, SAMSN1, SAT1, SCARA3, SCIMP, SCIN, SDHAF2, SELPLG, SERPINB8, SERPINE1, SERPINF1, SF3B3, SFMBT2, SFN, SH2B3, SH3BP1, SH3BP2, SH3TC1, SHCBP1, SIGLEC10, SIGLEC11, SIGLEC8, SINHCAF, SIPA1, SIRPB2, SKAP2, SLA, SLC11A1, SLC15A3, SLC16A3, SLC17A9, SLC1A3, SLC1A5, SLC29A3, SLC2A5, SLC31A1, SLC43A3, SLC50A1, SLC7A7, SLCO2B1, SLFN11, SMAP2, SNX2, SOAT1, SOCS6, SORL1, SOWAHD, SP100, SP140, SP140L, SPAG4, SPAG6, SPEF1, SPI1, SPN, SPNS3, SPP1, SQOR, SRGAP1, SSR3, ST6GAL1, ST8SIA4, STAB1, STAT1, STAT6, STING1, STK10, STK17A, STK26, STX4, SULT1C2, SUSD3, SVBP, SYK, SYTL3, TAF12, TAGAP, TAL1, TAPBP, TAPBPL, TASL, TBC1D1, TBC1D2B, TBXAS1, TCTN3, TES, TFEC, TGFB1, TGFB2, TGFBR1, TGFBR2, TGFBR3, TGIF1, TIFA, TIPE2, TLE3, TLR1, TLR10, TLR2, TLR3, TLR5, TLR6, TLR7, TLR8, TM6SF1, TMC8, TMEM106A, TMEM119, TMEM132E, TMEM154, TMEM156, TMEM164, TMEM176A, TMEM51, TMEM52B, TMEM86A, TMIGD3, TMT1B, TMUB2, TMX1, TNFAIP2, TNFAIP8, TNFRSF11A, TNFRSF14, TNFRSF1B, TNFSF13B, TNFSF14, TOP2A, TOR3A, TOR4A, TP53I11, TP53I13, TRAF3IP2, TRAF3IP3, TREM2, TREML1, TRIM21, TRIM22, TRIM38, TRIM47, TRIM5, TRPM2, TSPO, TWF2, TYMP, TYROBP, UBA7, UBE2C, UCP2, UNC93B1, USP3, VAMP8, VAV1, VDR, VENTX, VIM, VMO1, VNN2, VPS29, VSIG4, WAS, WDFY4, WDR1, WDR6, WDR91, WNT5A, WWTR1, ZBP1, ZBTB42, ZC3H12D, ZDHHC24, ZFAND6, ZFHX3, ZFP36, ZFP36L2, ZMYND15, ZNF217, ZNF267, ZNF703, ZNF710, ZNF888

Column: 40478_2021_1306_MOESM6_ESM.xlsx-Table_S3-Unnamed_9
Genes (323): A2ML1, ABI2, ABR, ACADM, ACBD5, ACBD7, ACOT11, ACSL6, ACSS3, ADAMTS6, ADAMTSL3, ADCY8, ADRA1A, AGFG2, AGPAT5, AIFM3, AK9, ALAD, ALDH5A1, ALDH7A1, ANKRD29, ANKRD42, ANO5, ANP32E, ANXA11, APC, APCDD1, ARHGAP31, ARHGAP5, ARHGEF26, ARHGEF4, ARMH4, ARPIN, ASPH, ASTN1, ATAD2, ATP13A4, ATP1A2, AXIN2, BBOF1, BFSP1, BRINP2, C16orf89, C1orf21, C1orf53, C6orf62, CACHD1, CALCRL, CAMK2G, CASK, CCDC141, CCDC175, CCDC191, CCDC28B, CD38, CDHR3, CEP78, CFAP263, CHRDL1, CHST10, CHST9, CLEC3B, CLYBL, CMBL, CNTN1, COX20, CPAMD8, CPE, CRACD, CRIPTO, CRTAP, CSMD3, CSRP2, CTNND2, CWC27, CYP4F3, DAO, DCLK2, DDAH1, DGAT2, DGKB, DISP3, DNAAF11, DPCD, DPP10, DPY19L3, DRC11, DTX1, DYNC2H1, DYNLL2, DZIP1, DZIP3, EBF1, ECHDC2, EDNRB, EGFR, EIF2AK2, EIF3F, EIF4EBP2, ELN, EMID1, EML6, EMX2, EPB41L5, EPB42, EPHB1, EPM2A, ETNPPL, EVC2, EYA2, EZR, FAM184A, FAM204A, FAM219B, FARP1, FBXO30, FBXO34, FGFR3, FHL1, FHOD3, FMN2, FOXN3, FOXS1, FRS2, FSD1L, FUT9, FXYD6, GABBR1, GABRA2, GALNT13, GAN, GAREM2, GATD1, GDF11, GFRA1, GLI3, GLUD1, GMFB, GNG4, GNL1, GNPTAB, GPC6, GPCPD1, GRAP2, GRIN2C, GUCY1A1, HEY1, HMGN5, HNRNPM, HOMER2, HSD17B8, HSDL2, ICA1L, IFIT3, IFT22, IFT54, IFT81, IGF2, IK, ING3, INPP4B, IRAG1, ITIH5, KCNE5, KCNK2, KCNN2, KCNN3, KCTD15, KIF21B, KIF3B, KIF7, KIT, KLF12, KLHL23, KLRF1, KNDC1, LARP7, LDHB, LIX1, LRP1B, LRRC27, LSAMP, LYRM9, MAP6, MAP9, MED12L, MGAT4C, MNS1, MRC2, MRO, MRPS14, MTSS2, MTX3, MYBPC1, MYEF2, MYOM1, NCBP2, NFIB, NKAIN3, NKX2-8, NMRK1, NOS1, NPIPA5, NR2F1, NRARP, NRCAM, NREP, NRG3, NT5E, NTSR2, NUCB2, NUCKS1, OPHN1, OXCT1, P2RY1, PBX1, PDE4DIP, PDZRN3, PDZRN4, PHACTR2, PHAX, PHF21B, PIPOX, PKIG, PKM, PLA2G12A, PLCB4, PLCD3, PLEC, PLIN1, PLRG1, PMP2, POU3F2, POU3F4, PPP2CB, PREX2, PRXL2A, PSIP1, PTPN14, PTPRG, PTPRZ1, PYGM, RAB23, RABGAP1, RALBP1, RALGPS2, RANBP3L, RASSF8, RAVER2, REPS1, RFX5, RGS9, RMDN1, RRAD, RTL6, RYR1, SAMD9L, SCG3, SDHAF4, SERPINE2, SESN3, SFRP2, SFXN5, SIDT1, SKAP1, SLC24A1, SLC24A3, SLC25A18, SLC25A21, SLC35G1, SLC40A1, SLC41A1, SLC4A4, SLC8A3, SLF1, SMO, SNTA1, SOX2, SOX4, SOX5, SOX6, SPAG16, SPARCL1, SPTAN1, SPX, SRBD1, ST6GAL2, STOX1, SULT1A1, SULT1C4, SYNCRIP, SYNE1, TASP1, TCEAL2, TCEAL5, TCEAL6, TEX15, THSD7A, TLE1, TLR4, TMEM108, TMEM132B, TMEM243, TMEM38A, TNIK, TOP2B, TRPM3, TSHZ2, TSPAN18, TTN, TTPA, TUB, TXNL1, USP46, USP8, VAPB, VPS26A, WASF3, WNK2, ZEB1, ZHX3, ZNF497, ZNF777
